Source: Rummagene, which extracts columns of genes from supplementary tables. Genes are given as human symbols even where the study used another organism, and not in the table's order.

Genes (7): BRAF, PDGFRB, ERBB2, EGFR, G6PD, ALK, KRAS
Column: jpm-08-00019.nxml--Unnamed_0
Caption: are generally in consensus; thus, we present our findings on the relevant coverage policies. **Table 2**  Coverage policies for pharmacogenomic tests guiding cancer treatments by Medicare contractors (n = 8) and private payers (n = 10)MedicareKRASHER2BRAFEGFRALKBCR-ABL1c-KitPDGFRCD20G6PDCD25PML/RARA

Paper: PMC6023380
